Paper: PMC10121841
Source: Rummagene, which extracts columns of genes from supplementary tables. Genes are given as human symbols even where the study used another organism, and not in the table's order.

Column: v1.xml-Table_2-Tagged_Antibody_description
Genes (11): CD80, CEACAM8, FCGR3B, IL4, PTPRC, CD68, CD19, IL17A, NCAM1, CD4, CD86
